Paper: PMC10352308
Gene lists read by software from the paper's tables and supplementary files (Rummagene). Names were converted to human gene symbols, whatever the organism studied; row order is not kept.

Column: 41598_2023_38372_MOESM3_ESM.docx-0-Symbol
Caption: respectively (Detailed description on NCBI version of the genes is available in Supplementary Table **S16**)  Supplementary Tables
Genes (30): BCL6, CCL11, CCL5, CCL7, CCR2, CCR3, CCR4, CCR5, CD27, CD28, CD4, CD40LG, CD80, CD86, CEBPB, CREBBP, CSF2, CTLA4, CXCR3, EBI3, FASLG, GATA3, GFI1, HAVCR2, ICOS, IFNG, IL10, IL12B, IL12RB2, PTGDR2

Column: 41598_2023_38372_MOESM3_ESM.docx-0-Symbol_1
Caption: respectively (Detailed description on NCBI version of the genes is available in Supplementary Table **S16**)  Supplementary Tables
Genes (30): IL13, IL13RA1, IL15, IL18, IL18R1, IL1R1, IL2, IL24, IL25, IL27, IL27RA, IL2RA, IL3, IL33R, IL4, IL4R, IL5, IL6, IL6R, IL7, IL7R, IL9, IRF1, IRF4, JAK1, JAK2, LAG3, LAT, LTA, MAF

Column: 41598_2023_38372_MOESM3_ESM.docx-0-Symbol_2
Caption: respectively (Detailed description on NCBI version of the genes is available in Supplementary Table **S16**)  Supplementary Tables
Genes (29): ACTB, B2M, GAPDH, HPRT1, MAPK8, NFATC1, NFATC2, PCGF2, PTPRC, RPLP0, SFTPD, SLC11A1, SOCS1, SOCS5, SPP1, STAT1, STAT4, STAT6, TBX21, TGFB3, TLR4, TLR6, TNF, TNFRSF8, TNFRSF9, TNFSF4, TYK2, VEGFA, YY1

Column: 41598_2023_Article_38372.pdf-2-Genes
Genes (37): CCL11, CCL5, CCL7, CCR2, CCR3, CCR4, CCR5, CXCR3, GFI1, IL10, IL12B, IL12RB2, IL13, IL13RA1, IL18, IL18R1, IL1R1, IL2, IL25, IL27RA, IL3, IL33R, IL4, IL4R, IL5, IL6, IL6R, IL7, IL7R, IL9, PTPRC, SOCS1, SOCS5, TNF, TNFRSF8, TNFRSF9, TNFSF4

Column: 41598_2023_Article_38372.pdf-2-Genes_1
Genes (34): BCL6, CD27, CD4, CD40LG, CD86, CEBPB, CREBBP, CSF2, CTLA4, EBI3, FASLG, GATA3, HAVCR2, ICOS, IRF4, JAK1, JAK2, LAG3, LAT, LTA, MAF, MAPK8, NFATC2, PCGF2, SFTPD, SLC11A1, SPP1, STAT4, STAT6, TBX21, TLR6, TYK2, VEGFA, YY1
